Gene lists read by software from the paper's tables and supplementary files (Rummagene). Names were converted to human gene symbols, whatever the organism studied; row order is not kept.

Genes (10): ENO1 RPLP0 LDHB ACTB RPSA PKM EEF1G GAPDH RPS3 RPL7A
Column: 1471-2164-7-46.nxml--Human_gene
Caption: and the corresponding transcript levels inferred from ZEBRAOV or EST count from ovary libraries ID.97**6**  Comparison of zebrafish follicle transcript occurrence of proteins identified by proteomic analysis, with the corresponding protein repertoire deduced from transcripts expressed at over 0.15% of the mRNA population in human ovary cDNA librariesACTBLDHBTUBB2RPLP0GAPDHRPS3EEF1GRPL7ARPSAPKM2ENO1

Paper: PMC1488847
